Source: Rummagene, which extracts columns of genes from supplementary tables. Genes are given as human symbols even where the study used another organism, and not in the table's order.

Genes (7): SYNE4, TXNDC11, LOXHD1, DIAPH3, GPR171, C16orf89, MCOLN3
Column: 13023_2017_575_MOESM4_ESM.xlsx-Table_S3-Unnamed_7; 13023_2017_575_MOESM4_ESM.xlsx-Table_S3-Unnamed_23; 13023_2017_575_MOESM4_ESM.xlsx-Table_S3-Unnamed_24

Genes (256): SLC3A2, PHKA1, MRM3, SPTBN5, ETV5, CSMD2, HIVEP2, SEC24A, ENAM, CR1L, TENT2, CD2, SLC38A12, GFM2, PDPR, CLCN1, LAMA2, KNTC1, RPL7L1, ATP6V0D2, COQ4, EYS, PROB1, CYP27A1, ZNF687, DSCAML1, PDE4D, PXK, FASTKD5, TEDC1, ARMC12, MAP3K19, JHY, SYNE4, CT45A5, CDK8, ALDH5A1, OR5H15, CSMD3, CELSR3, MCOLN3, GFM1, TGM4, FAXDC2, WFIKKN2, CD200R1L, MERTK, TCF21, SYNPR, MIOX, BRCA2, FGF13, ITGB1, LRRC18, TRIM66, MAGEE2, DEDD2, REG3A, PDGFRB, ATP1A2, CYP1A1, CCDC40, NOTCH4, AP3B2, RPUSD4, STS, CLCN7, CCT5, SRP72, PER3, PHLDB2, WNK4, ZNF74, CCDC138, USP8, MED16, ZFHX3, NCOR1, ASIC3, ZNF626, RIPK3, PIK3CA, KRTAP5-3, PFKFB2, KCNK2, RXRA, AP5M1, SPIDR, PRDM4, HLA-DPB1, KMT2E, ATAD2B, ZNF417, IL21, GRIN3B, SCARB2, MFSD6, SAMD4A, COL19A1, MAMDC2, PLIN5, SHMT1, FRG2C, EPHB3, LMOD2, ACTL7A, SLC7A1, DUSP4, PCDHB1, ECT2L, SLC25A29, PLD2, DPYSL2, PCARE, ADAMTS8, IGF2BP2, KMT2C, INSL4, ALCAM, CLDN15, STARD4, OR6P1, MTUS1, IFIH1, ANKRD17, INPP5J, DUOXA1, SYPL1, LAMA3, CIB3, ROBO4, FNIP2, NUMA1, HYI, POLE, MED24, KLHL26, LATS2, FEZF1, CREB5, PRDM10, ZNF549, CARD14, TF, EBNA1BP2, TPK1, CR1, SPTA1, RBMXL3, CHGA, DPP10, TMPRSS7, CFAP47, PPP2R2B, PRRC2B, SLC4A5, PPARGC1B, BRIX1, MTCL3, PLXNB3, ADAMTS16, C2CD5, TRPV4, SGIP1, CACNA1D, ZRSR2, MMP11, ROBO1, PANX3, OR8B2, VPS13C, CFTR, ATAD3A, SNRPC, TRIM32, RNF213, JKAMP, PKD1, PKLR, ZNF256, NDRG4, NPHP1, ANKMY1, NELL2, LEAP2, DDR2, LMF1, DMBT1, SYP, KRT15, SLC47A1, ATG4D, OVCH2, NALCN, EYA2, DOK3, PCDHA4, DRAP1, ZHX2, CHST2, DPYSL5, PLEKHA6, RUNDC3A, PCSK6, RHOBTB1, SLC44A3, WIZ, RBM47, SPTBN2, ESR1, PLEKHN1, WDR43, C8orf48, VWA5B2, RUNDC1, GTF3A, CDKL3, TMPRSS13, CIZ1, WDR6, ZNF507, SLC6A16, ART1, PRRC1, KRTAP5-4, SLC22A5, LRRFIP2, CEP350, EXPH5, AKAP6, TXNDC11, KCNQ5, CFAP300, C1orf210, THBS2, FGFR3, CLEC16A, MKRN2, HOXC11, SNX33, PAK4, AGL, CNTLN, GALNT4, DIS3, ULK2, CNKSR1, CILP, ATP2A3, PRRC2A, KCTD19, CSH1, ABCC10, PRKAA2, PDE4DIP, C22orf31
Column: 13023_2017_575_MOESM3_ESM.xlsx-Table_S2-Unnamed_6

Genes (270): DPEP1, NEBL, DRC10, ZNF737, MCAM, ODF1, KAT6B, LIMCH1, PRDM12, RP1L1, CCDC154, C16orf96, JHY, ASPM, PPP1R13L, DLG2, FCAR, SNRPC, ZNF469, DGKG, ITGA3, LOXHD1, MAST3, POFUT1, POPDC3, RPUSD3, ADAMTS9, TTN, PPP2R2C, C1orf74, MOV10L1, CEP295, CCDC92, ZNF670, TXNDC16, SLC6A11, PROZ, SYNE2, ACSF3, ARSI, NBEA, DIAPH3, ITGB2, COL6A3, N4BP2L2, COL6A5, MED15, SIN3A, MRTFA, CARD6, LAMC2, GARIN3, ZNF80, ZNF543, ZHX3, KIF13A, SYNPO2, NECTIN2, TSPAN32, RBCK1, ITGA7, LRIT2, CCL7, PLK4, DNAH9, IQSEC3, CDHR2, DAB2, CCER1, PRAG1, GUCY1A2, PTX4, ACTR8, RYR1, SNAPC4, RNASEH1, PDE6H, LRPPRC, GLB1L3, STRADA, LAMC1, MICAL2, MANSC4, C10orf71, GMNN, NACAD, SYNPO, ABCC2, TMEM141, TRAPPC6A, MARF1, ACAD9, SMC1B, GPR101, ABCA9, ETV4, ZNF77, SDK1, KDM4C, RNF111, ATP6V0A4, DOP1A, ZFAT, CABP4, RNASET2, STAT5A, UQCRH, MYBBP1A, CTSD, FARP2, OR5D14, PRKD3, DDX49, FGD3, ATP1A4, CLYBL, GPR142, ABL2, PCDHB10, ACADS, STAB1, DOCK9, MYCBPAP, KPNA3, CHD6, PFAS, PATJ, SKIC2, GC, TESPA1, MYO1A, ATP6V1E1, SLCO2A1, PIGG, OR51B6, PARP3, GLOD4, DHX36, RYK, INSL6, TNK1, PTPN23, GPR171, ZSCAN5B, POMT1, OR5I1, EPHA4, CCDC91, ERI2, UBL7, CPAP, LYSMD3, NUTM2G, NCOA4, ACTL10, GPRC5C, IL12A, APBA3, REC114, SYNM, ZBTB4, CA9, SIPA1L2, CCR8, ATP13A2, RFX6, FBF1, OR2C1, RBBP6, ELSPBP1, VWF, SAR1B, RIOK1, CCT3, CYP4F11, MZF1, PDE4DIP, ARHGAP23, NPBWR2, HERC1, PCDHA4, PIKFYVE, MEGF6, ATP10A, CDH3, ZNF25, GJB2, RFX3, LENG8, TINF2, LPAR6, NPLOC4, RBM20, MCEMP1, SLC26A4, SLC1A2, ENPEP, NIN, PDCD6IP, EIF2D, ENTR1, FGF23, PLA2G4C, OR4B1, SEC16A, ZCCHC7, HYDIN, PXDNL, CYP2A13, HRNR, NHS, NIPBL, ALOX15B, EPCAM, RMP64, COL21A1, MMADHC, MUC4, KMT2C, ITPRID1, NTN5, ZNF140, LGI1, CPS1, GNPTG, MEGF8, FBN2, FNDC1, AGGF1, KIFC2, CXCL12, CLSTN2, PLEKHA4, ARHGEF2, MDC1, MAP4K5, LRRD1, BGLAP, ZNF132, DSPP, FBXO16, PNPO, C16orf89, ZEB2, SSTR5, ZNF587, HAP1, AP1S3, PDE6A, SLFN12, PCNX4, DMC1, FOXS1, MYO5B, DYRK1B, PCDHA7, DCAF6, LDLRAP1, CELA1, MAJIN, MVD, PMPCB, PRX, NCOR2, TGM1, SUSD5, AASDH, IMP4, EXD3, VPS13B
Column: 13023_2017_575_MOESM2_ESM.xlsx-Table_S1-Unnamed_6

Paper: PMC5320863
